Paper: PMC6626994
Gene lists read by software from the paper's tables and supplementary files (Rummagene). Names were converted to human gene symbols, whatever the organism studied; row order is not kept.

Column: JDI-10-972-s001.docx-4-Upstream_Regulator
Caption: and analyzed by quantitative polymerase chain reaction (qPCR). The primers are listed in Table **S1**  Table S1 ¦ Primer sequences used in real‐time polymerase chain reaction. Table S2 ¦ Signaling pathway enrichment analysis of differentially expressed gene function in diabetic nephropathy. Table S3 ¦ Three canonical pathways identified by ingenuity pathway analysis. Table S4 ¦ Top 10 biological functions and diseases identified through ingenuity pathway analysis. Table S5 ¦ Upstream regulators identified through ingenuity pathway analysis  Click here for additional data file
Genes (10): ETS1, TCF4, PTGS2, SPI1, APOE, EGF, TNF, PRL, CD2, TGM2
